Paper: PMC8149471
Gene lists read by software from the paper's tables and supplementary files (Rummagene). Names were converted to human gene symbols, whatever the organism studied; row order is not kept.

Column: mmc4.xlsx-Canonical_STIGMA_6hrs-Unnamed_3
Caption: and stigmasterol treatments, further emphasizing the specific effects of β-sitosterol (Figure 3; Figure S2; **Table S3**)  Table S3. List of differentially expressed genes (RNA-seq) and Ingenuity Pathway analysis, related to Figure 3List of genes that were significantly deregulated in the hippocampus of mice after treatment with β-sitosterol or stigmasterol and their related IPA analysis results
Genes (18): CAPN11 CEBPB CHAF1B CYP3A7 DUSP2 ECEL1 ENDOG HCAR2 HGS HLA-DOB HNF1B JUND KLK13 LCN2 PRTN3 SCAND1 SSTR5 TRH
